Paper: PMC10808969
Gene lists read by software from the paper's tables and supplementary files (Rummagene). Names were converted to human gene symbols, whatever the organism studied; row order is not kept.

Column: mmc1.docx-1-Gene_product
Genes (6): ACTA2, ACTB, COL1A1, GAPDH, HMOX1, TBP
